Gene lists read by software from the paper's tables and supplementary files (Rummagene). Names were converted to human gene symbols, whatever the organism studied; row order is not kept.

Genes (6): TRPC3, TRPC6, TRPC1, TRPC7, TRPC4, TRPC5
Column: bt-25-471.nxml--Category
Caption: and similarities in function: TRPC1, TRPC2 (as a pseudogene in humans), TRPC4/5, and TRPC3/6/7 (**Table 1**)  The properties of the TRPC family membersTRPC1TRPC3TRPC4TRPC5TRPC6TRPC7TRPC2

Paper: PMC5590790
